Paper: PMC5583360
Gene lists read by software from the paper's tables and supplementary files (Rummagene). Names were converted to human gene symbols, whatever the organism studied; row order is not kept.

Column: 41598_2017_Article_8468.nxml--Gene
Caption: uses a ‘protein-altering’ variant selection strategy, a different list of genes was obtained (Table **4**)  Nine genes from PDRC tests, using ‘protein-altering’ variant selection strategyWeight:1DPYDF5MTHFRADH1BEGFRCYP2E1ACEBRCA1CYP2B6
Genes (10): ACE CYP2B6 CYP2E1 CYP3A4 CYP3A5 DPYD EGFR F5 MTHFR SCN5A

Column: 41598_2017_Article_8468.nxml--Gene_Sym
Genes (9): ACE ADH1B BRCA1 CYP2B6 CYP2E1 DPYD EGFR F5 MTHFR
